Paper: PMC10631683
Gene lists read by software from the paper's tables and supplementary files (Rummagene). Names were converted to human gene symbols, whatever the organism studied; row order is not kept.

Column: pone.0292757.s003.xlsx-M0vsM1_DEG-gene_name
Caption: **S3 Table**  Top 50 DEG pairwise comparisons M0, M1, M2 and CD14+ cells.(XLSX)  Click here for additional data file
Genes (39): ABCA3 ADGRF5 AOAH C1RL CALHM6 CASP4 CCL5 CD38 CD47 CIITA COXFA4L3 CPM CSF1 GBP5 GBP6 GLIPR2 IDO1 IRF1 ISG20 MAFF MDM2 NINJ1 PIM1 PLAAT4 PNP PSMB10 PSME2 RHOU SAA1 SEMA4A SERPINB9 SERPING1 SLC25A48 STAB1 TKT TMEM132A TNFSF10 TNFSF15 ZFP36L2

Column: pone.0292757.s003.xlsx-M0vsM2_DEG-gene_name
Caption: **S3 Table**  Top 50 DEG pairwise comparisons M0, M1, M2 and CD14+ cells.(XLSX)  Click here for additional data file
Genes (45): ALDH1A2 AQP9 ARRDC4 ASAP2 C3 CADM1 CCL22 CHST7 CISH CLEC5A CLIC2 CPM DOK2 EGLN3 EPOP ETHE1 FAM20C FCER2 FYN FZD9 GK GLIPR2 GPNMB HPS3 IRF4 KLF4 LFNG LYVE1 MTMR4 PLPP3 PLXDC1 PYCR1 SCIMP SH2D1B SLA SLAMF6 SLC12A7 SLC2A5 SOCS1 SRGN STAC2 TAGLN2 TPM2 VDR VSIG4

Column: pone.0292757.s003.xlsx-M1vsM2_DEG-gene_name
Caption: **S3 Table**  Top 50 DEG pairwise comparisons M0, M1, M2 and CD14+ cells.(XLSX)  Click here for additional data file
Genes (42): ABCA3 ABLIM1 ADAMTS7 ANKRD22 AOAH AP2A2 ARHGEF40 C1RL CALHM6 CCL5 CD38 COL7A1 EPHX2 F13A1 FCER2 FGL2 IDO1 IL15RA IRF1 ISG20 LY86 LYVE1 PIM1 PLAAT4 PYCR1 SERPINB1 SERPINB9 SERPING1 SFMBT2 SNX10 SORL1 STAC2 STEAP3 TGFBI TKT TNFSF10 TNIP1 TOP2A TPM2 TRANK1 UST XKR8

Column: pone.0292757.s003.xlsx-M0vsCD14_DEG-gene_name
Caption: **S3 Table**  Top 50 DEG pairwise comparisons M0, M1, M2 and CD14+ cells.(XLSX)  Click here for additional data file
Genes (38): ABCA9 ABHD12 ADAP2 ALCAM AOAH BLVRB CFD CPM CRLF2 DOK2 EMP1 ICAM1 KLHL8 LFNG LGMN LIPA MBOAT7 MCEMP1 MERTK MFNG MSR1 NLRP1 PID1 PLBD1 PLXND1 PRDX1 PTPRU PXN SGMS1 SMPDL3A SPHK1 SPP1 TBC1D8 THY1 TRAF3IP3 TREM2 VSIG4 VSIR

Column: pone.0292757.s003.xlsx-M1vsCD14_DEG-gene_name
Caption: **S3 Table**  Top 50 DEG pairwise comparisons M0, M1, M2 and CD14+ cells.(XLSX)  Click here for additional data file
Genes (37): ACVRL1 ADD3 CFD EBI3 EMP1 EMP3 FGL2 FSCN1 GRB10 ICAM1 LAP3 LBR LDLR LY86 MARCKSL1 NUP210 PADI4 PLAAT4 PLBD1 PLK2 PLXNA1 PRKD3 RASGRP2 RIPOR2 SAA1 SCAMP5 SLC25A48 SLC39A14 SMPDL3A SNAI1 SPP1 TGFBI TGM2 THBS1 TK1 TMEM132A TRAF3IP3

Column: pone.0292757.s003.xlsx-M2vsCD14_DEG-gene_name
Caption: **S3 Table**  Top 50 DEG pairwise comparisons M0, M1, M2 and CD14+ cells.(XLSX)  Click here for additional data file
Genes (37): ABCA9 ABHD12 ABLIM1 ACVRL1 ALCAM AOAH ARHGAP45 CFD CLEC4G CSF3R DLEC1 EMB EMP1 ICAM1 IL13RA1 LAMP2 LIPA MERTK MFSD12 MIDN MSR1 MYO1E NLRP1 PLBD1 PLEKHA1 PRKD3 PYCR1 RGS14 RHOB SLC27A6 SPP1 TBC1D8 TK1 UST VSIG4 VSIR YPEL3
